Gene lists read by software from the paper's tables and supplementary files (Rummagene). Names were converted to human gene symbols, whatever the organism studied; row order is not kept.

Genes (7): GAPDH, ZNF704, TXNIP, CDK6, CHGA, MT-CO2, FOSB
Column: pone.0241174.s004.docx-0-Gene_Name
Caption: the primer sequences were designed and synthesized by GenePharma (Shanghai, China) (as shown in **S1 Table**)  Relevant information of gene and primer sequences for strand-specific qRT-PCR.(DOCX)  Click here for additional data file

Paper: PMC7647100
